Paper: PMC11409092
Source: Rummagene, which extracts columns of genes from supplementary tables. Genes are given as human symbols even where the study used another organism, and not in the table's order.

Column: mmc1.docx-0-id
Genes (439): QSOX1, ABCB1, MDK, GBP2, PTGDR, SAMD9L, TMC5, GUCY1A1, MMRN1, SNX10, ELOVL5, CCL24, GLB1L2, PI3, PROK2, S100A12, CCL18, MMP10, SLC9A2, FSTL1, SETD9, SELP, CXCR1, ADM, FCGR2A, SCD, DMBT1, TNC, ELL2, SLC30A10, GXYLT2, CD82, C1R, PLA2G7, SAA2, SLC10A5, MTMR11, SLC26A2, HCAR2, IGSF6, FMO5, CYP2C19, KCND3, FCGR1A, TRIM40, NNMT, SLC38A4, IGFBP7, AGMO, SPARC, MEP1B, PLAAT3, PPARGC1A, APOL1, SLC40A1, CFB, COL1A2, PARP9, SPINK1, STRADB, SRD5A3, DNAI4, SULT1A2, UGDH, HMGCS2, CXCL8, TWSG1, IL1RN, TRIB2, LILRB2, HLA-F, SLC23A3, TNFRSF1B, CNTN4, MIER3, CYP4X1, NXPE2, ADGRG7, RAPGEFL1, MMP12, ADH1C, RAB31, CCL3L3, MYO1A, SLC51A, XBP1, MIF, SERPING1, PAQR5, LILRA3, FAP, SCUBE2, AKR1B10, SERPINA3, LAMP3, NXPE1, FADS2, TMEM171, CFTR, MMP7, SLC6A6, CXCL10, SLC16A9, SLC4A10, TIMP1, TREM1, CES2, CYP4F2, HLA-DQB1, REG1A, TTLL6, CNTN3, PLIN2, PECAM1, DEFA6, STAT1, CXCL1, PLCE1, MT2A, NHERF4, SELENBP1, SULF1, XDH, CASP1, STEAP4, PLAU, PLA2G2A, BIRC3, SLC39A2, IFI35, FMO4, SLPI, CA1, GPX8, ALDH1A2, SLC25A33, HLA-DMA, LANCL3, CCL3, RGS5, CHP2, CLEC4E, ENTPD5, SLC17A4, DEFB4B, LYN, IRAK3, DEFA5, GSTA1, HCST, LUM, MNDA, GBP5, ITGB2, REG4, LYZ, THY1, C5orf63, PCK1, CYP2C9, CXCL11, PADI2, MMP3, DERL3, CXCL9, FBN1, CA2, CASP5, OSM, COL6A1, OTOP2, ETNK1, COL12A1, NCR3LG1, MME, ADH1A, IFI6, FOS, GBP1, C1QA, CYP3A4, OLFM4, IL1A, SERPINE1, ASS1, SLC16A1, DHRS11, ZBP1, UGT1A1, IFITM3, CHI3L1, TLCD4, NOS2, FCGR3A, AQP8, PIM2, SAA2-SAA4, TLR2, FADS1, BST2, MMP9, PDPN, IL1B, IFITM1, ZC3H12A, SOCS3, ERO1A, NR1H4, MMP1, SLC2A3, RPS6KA6, RMDN2, PHLPP2, SLAMF7, SPINK4, TGFBI, EXPH5, STOM, SLC20A1, REG1B, TAP2, PSAT1, SULT1B1, PLEKHS1, DRAM1, ACSL4, COL5A2, DAPP1, HCAR3, TYMP, CXCL2, ADGRA3, HLA-DRB1, CD163, CKB, CYP2C18, CXCR2, SUGCT, PLEK, CCN1, CFI, MUC1, CWH43, PDZK1IP1, A1CF, PFKFB3, COL6A3, KYNU, GREM1, FLVCR1, VNN2, SOD2, SLC19A3, IFIT2, XPNPEP2, SATB2, AHCYL2, DUOX2, LRRC19, IRF4, RNF157, TGM2, TUBAL3, IFIT3, S100A9, CCN2, CD55, TMIGD1, CXCL5, ACTG2, SLC10A2, MYO1D, CCL2, ENKUR, RAVER2, MAOA, APOE, IRF1, UGT2A3, VLDLR, CLEC6A, CSF3R, SLC9A3, ZNF91, ATP6V0D2, HLA-DRB3, NBEAL1, SGK2, TYROBP, TCN1, PLA2R1, FCN1, ADH6, PPARG, FPR1, PSMB9, PSMB10, TINAG, ALDOB, AQP9, HCK, TRIM22, IGFBP5, DPP10, PHLDA1, SLC5A1, OSMR, CROT, BGN, PTGS2, C4BPB, C4BPA, HEPACAM2, DUOXA2, BACE2, SLC7A5, CYP2B6, APOBEC3B, ARFGAP3, TDO2, APOL2, HAVCR1, GBA3, VNN1, FABP1, SLC5A8, ANPEP, PPP2R3A, TAP1, NTRK2, EHHADH, PI15, CDHR1, SLC35G1, SELE, ST3GAL4, SMOC2, CCL11, PARP14, GUCA2A, SLC7A11, TMED6, PLAAT4, TRPM6, CLDN1, HLA-DPB1, HSD17B2, SLC3A1, EDNRA, NCF2, FFAR2, C2, TRHDE, DYSF, IFI30, NPY1R, VWF, PRKG2, TNFAIP6, FPR2, LCN2, SAA1, UBE2L6, CD274, SLC26A3, MMP2, MZB1, CAPN13, TSPAN7, REG3A, C4B, LGALS1, SDR42E1, WNT5A, NFKBIZ, FSIP2, S100A8, SERPINA1, UBD, ABCA8, FHIP1A, CXCL6, SLC22A5, STX11, ABCG2, SPMIP4, PRDM1, ITGA5, BMP3, PLA1A, CYP4F12, HOXA2, IFNG, PTGR1, KRTAP5-3, PCSK1, CCL20, SRGN, WARS1, TNIP3, ADGRF1, IDO1, OTC, CLDN8, IL6, GBP4, ELAPOR2, ACSL1, IFITM2, ACSF2, SLC6A14, ACSM3, B4GALNT2, BNIP3, CD177, COL4A1, ARL14, SERPINB5, SLC4A4, GCNT2, PDE8A, COL1A1, PLAUR, ZG16B, KCNJ15, C1QB, ANXA1, G0S2, C1S, RUNDC3B, CD38, CTSK, SLC44A5, FCER1G, SRI, TAGLN, NXPE4, COL4A2, ICAM1

Column: mmc2.docx-0-Gene_names
Genes (42): IFNG, CCL2, TAP1, CFTR, UGT1A1, SOD2, PPARG, XBP1, PTGS2, C1S, SLC26A2, IL6, EDNRA, TAP2, CTSK, SERPINA1, ZC3H12A, SCD, APOE, FOS, CXCL8, FABP1, MMP9, TGM2, TLR2, FPR2, IL1B, HLA-DRB3, DYSF, MMP2, NOS2, SERPINA3, HLA-DRB1, C1R, XDH, SERPINE1, VWF, PPARGC1A, COL1A2, ICAM1, DERL3, COL1A1

Column: mmc3.docx-0-Gene_names
Genes (17): TAP1, MMP9, SCD, ICAM1, CCL2, IFNG, UGT1A1, VWF, FOS, SERPINA1, CFTR, ZC3H12A, HLA-DRB3, DYSF, APOE, PTGS2, NOS2
